Source: Rummagene, which extracts columns of genes from supplementary tables. Genes are given as human symbols even where the study used another organism, and not in the table's order.

Genes (42): AFP, ANK2, C2orf69, CACNB1, CENPH, CEP162, CKAP4, CNTN4, DRC8, FBLN2, FCRL1, FSIP2, INPP5F, KIFAP3, MAPT, MAST4, MOCOS, NOD1, OR4D10, PALM, PAPOLG, PCDH18, PCLO, PLEKHA5, PLEKHG2, PLEKHM3, PPFIBP1, PRAMEF2, PTPN21, PTPRD, RLF, RNF216, SFI1, SFRP5, SKOR2, SLC39A8, SLIT1, TBX18, TFAP2B, TFR2, USH2A, ZNF141
Column: 13023_2024_Article_3169.nxml-Table_2-Gene_Symbol

Paper: PMC11149212
